Paper: PMC10996171
Gene lists read by software from the paper's tables and supplementary files (Rummagene). Names were converted to human gene symbols, whatever the organism studied; row order is not kept.

Column: 13227_2024_223_MOESM1_ESM.docx-0-dsRNA; 13227_2024_223_MOESM1_ESM.docx-3-name
Genes (5): HDAC1, HDAC4, HDAC3, HDAC6, HDAC11
